Paper: PMC8195627
Gene lists read by software from the paper's tables and supplementary files (Rummagene). Names were converted to human gene symbols, whatever the organism studied; row order is not kept.

Column: Table_4.xlsx-string_interactions-Supplementary_Table_4_The_PPI_network_of_GLUT1
Caption: 0.893, 0.873, 0.872, 0.867, 0.852, 0.831, 0.831, 0.818 and 0.817 ( Figure 2F and **Supplementary Table 4**)  The PPI network of GLUT1  Click here for additional data file
Genes (9): INS SMUG1 AKT1 LDHA GIPC1 HK2 HIF1A SLC2A1 TP53

Column: Table_4.xlsx-string_interactions-Unnamed_1
Caption: 0.893, 0.873, 0.872, 0.867, 0.852, 0.831, 0.831, 0.818 and 0.817 ( Figure 2F and **Supplementary Table 4**)  The PPI network of GLUT1  Click here for additional data file
Genes (9): LDHA SLC2A1 VEGFA HIF1A TP53 HK2 SMUG1 INS STOM

Column: fonc-11-665388.nxml--Gene_markers_1
Caption: the correlation between GLUT1 and immune markers of various immune cells in ESCA ( **Table 2**)  Correlation analysis between GLUT1 and relate genes and markers of immune cells in TIMERCD19CD20CD70CD8ACD8BCD25CD183CD185CD278CD212CD191CD195CD194CD198CD365CD360IL23RCD196FOXP3CD73CD127PD-1CTLA4LAG3CD68CD11bNOS2IRF5CD163CD206CCL2CD86CD14CD33CD57KIR3DL1CD7CD16CD55CD1CCD141
Genes (35): CXCR3 ICOS NT5E CD8B IL21R CD8A CCL2 CD33 HAVCR1 MRC1 CCR4 LAG3 CD19 IL23R FOXP3 IL7R CCR1 CD86 CD163 CCR6 CTLA4 KIR3DL1 B3GAT1 CD1C IRF5 CD7 IL12RB1 CD14 CXCR5 CD70 CD55 CD68 THBD CCR5 NOS2
